Source: Rummagene, which extracts columns of genes from supplementary tables. Genes are given as human symbols even where the study used another organism, and not in the table's order.

Genes (1759): CCN5, HSPA9, CIDEB, TPT1, MMP3, MGMT, BMP5, TDRD5, CGA, EPAS1, RAD51, FADD, MSH5, CRTC1, NBN, APEX2, MKI67, NRP1, SPRY2, MAML2, CDKN1C, FOXRED2, MAD2L1, HSDL2, NCAM1, GUSB, CDH7, BHLHE40, GAS6, ERCC4, MAF, EIF4A2, SCGB2A1, FA2H, CCNO, ABCC4, BTG2, RELA, TNFRSF14, HSD17B11, ATIC, ADPRHL1, GJA5, BAG3, APH1B, RFC1, GJB4, BAMBI, SDR42E1, FXYD5, CDHR2, DFFB, DPH3, MEF2A, HOXC13, WHAMM, CLTCL1, HERC5, SLC1A4, PRKACG, BCL2A1, GNRH1, THY1, SULT1C3, HIBCH, NANP, SMAD3, MAP3K20, CTSH, PLAT, PNMT, FANCD2, TGFB1, HMGCR, SH2D2A, LTF, CCL11, UCHL3, FGF2, LOXL2, SEPTIN6, CD40, LOXL4, USP48, MOGAT1, FRZB, PRKCB, LIG1, AKR1C1, CREBBP, TANK, CSK, PRMT6, BAP1, COX6B1, AKR1A1, DLC1, CSNK1A1, OR51B2, FANCG, CYP2R1, SHH, NCSTN, LONP1, COL1A1, GJB5, CDC25A, CCNE1, TSHR, MAPK12, MEP1A, MNAT1, FGF23, NUTM1, HSPA8, AKR1B10, TUFM, HDHD3, DLL3, DAO, UGT2B11, TNFRSF19, SOD2, GTF2H4, PAFAH2, ADAM17, PPID, FNBP1, CSPG5, HSD17B10, KLK5, HLA-G, PTEN, RORB, MET, HSPA4, BRMS1, HUS1, ITGB3, FMO2, PRMT1, MAPRE1, IL3, CYP26B1, S100A2, ACAT2, OGG1, TUBB3, LIG4, EGR1, RECQL4, UGT1A10, BAX, CKMT1B, OSM, BCR, FANCB, HEMK2, TCF7, WNT1, ARID4A, ALDH7A1, CCDC6, FGF13, CALM1, LMO2, IGFBP4, LHFPL6, SESN3, FMO5, PCYOX1L, AATF, SMAD2, MLH1, BCCIP, MUTYH, KYAT1, MYF6, CCNB1, BRIP1, PAH, CLC, MTRR, SELE, GSTA1, FAHD1, SST, NAB2, ATXN3, DHRS3, SRD5A1, CD3D, TP53AIP1, TBXT, CDKN1A, KITLG, FCRL4, HSD17B1, COL4A2, MS4A1, TP53, GLYATL1, CYP2W1, TNFRSF10C, CD8B, SLC2A1, HEMK1, F2, FLI1, RHOB, CD4, TGFA, GSTM3, PMS1, DDO, TP53I3, FGFR1, ALDH1L1, FOXA2, SMOX, OLFM2, NAA15, SPRR1B, CHAF1A, PINX1, SLC20A1, PTCH2, IFNA1, NDUFB1, GSTM5, MMP16, NPY, HBEGF, RECK, CXCL2, GTSE1, GSTA4, FMOD, CSF3, FOSL2, PGR, PRDM16, ALDH6A1, ABHD1, PTCRA, ARRB1, IL1B, GYS1, PDGFC, FAHD2B, JAK1, PARD6B, BAG1, NOTCH3, CD247, NAT1, TET1, OXNAD1, MGST1, BCL2L13, FIBP, PRKDC, EPX, DDB2, NDUFS3, GPR39, YES1, BCL7A, CHEK2, IFITM2, GADD45G, WNT8B, IGFBP3, RAD21, CDK5R2, CYP17A1, HPRT1, MCL1, KAT2B, PLG, IL11, PSENEN, DDX11, SRPX, CYP2C9, DERL2, UQCR10, CDC7, HTR3E, BMPR2, CGRRF1, ERAP1, MSRB2, IGF1, MDC1, TRIP11, TYRO3, MMRN1, HSPA5, BFAR, MNDA, EXO1, MLF1, PTP4A3, FGF12, PMS2, HSDL1, ALOX5AP, IDO1, GPAT4, ABHD11, NIN, ZBTB32, DNMT3B, PABPC1, GCG, IL6, LCLAT1, FRAT1, TDO2, MCC, SEMA4B, TFG, FOLH1, EHMT2, AKT1, ITGA1, RELB, BMPER, HOXA1, MMP24, PPARG, H2AZ1, TIMP1, USP43, CD82, CDH3, NR1D1, FAS, CSNK1E, VCAM1, IL1A, PRODH2, ALOX15, DTX1, VPS13A, SOAT2, PEA15, USP40, ALOX12, DHCR24, UNG, WNT16, TPM4, LCP1, AKT2, CNMD, ZNF331, EN1, MRE11, INHBA, SKP2, COL10A1, INHA, APH1A, ITGA4, CDKN2C, SULT1A1, RHOH, ENTPD3, TNFRSF10A, ALPK2, RALBP1, BMP6, MYC, CDA, NAT2, PMP22, GSTA3, PIWIL2, ME3, HDAC9, LDHA, FGF21, UCHL1, ADGRB1, SGSH, AGPAT4, ING1, TRIM25, TP53BP2, FUT4, RPSA, EHMT1, DAPK1, LCMT1, ID1, EPHB2, MDM2, KLK10, NEIL2, LRP6, EREG, NR1I2, MMP7, DEK, S100A8, XAB2, HOXA11, S100G, FOSL1, GOPC, IRF1, LPCAT1, TXNRD2, IKBKB, DDX54, FASTKD4, PAX5, DNAJA4, CYP4X1, CYP2J2, FIP1L1, GJA3, CYP2D6, ADH6, ZFAND6, RGS19, ADPRS, HDAC1, EXT2, ADPRH, CYP24A1, PEMT, TNK2, ALDH1A2, PPOX, PRKCI, CIB1, TERF2IP, NOS2, CYP19A1, FGF7, OSGIN1, MYF5, HOXC11, BCL11A, CXCR2, CRADD, ETV4, SBDS, CD5, EGFR, MMP20, CYP4B1, HSP90AB1, CAT, TSC2, OC90, P4HA1, MMP19, ABL2, RPL13A, ASAH1, CYP39A1, GDF3, MSH4, AIFM1, HAO2, CCNA2, NUMBL, TCEA1, WNT5A, GZMA, YWHAB, AASDH, PRDX4, FGF14, FLRT1, PHYHIP, ADH1C, GSTM4, NRG3, SIAH2, HAGHL, NGF, UGT1A9, AADAC, UGT2A1, SMO, ITGA3, AARS1, PC, GCAT, MECR, THBS1, BCL3, TEC, CAP1, AKR1C4, GMPR2, HSD17B12, TNFRSF25, TGFBR3, BAG4, GFPT2, LPO, IL21R, TPBG, PRMT2, TMPRSS4, APBB2, RPS27A, TCF20, ADRB2, MCM2, ADAR, METTL9, AGGF1, SULT2A1, BMP8A, CDKN2D, ALPL, BNIP2, ABHD10, CDK5RAP3, HTATIP2, UQCRC1, AKR7A3, NDUFV3, SSTR2, CDK4, DGAT2, VDAC1, AGFG1, XPC, P4HA3, PHB2, COL18A1, TK1, CEP43, NME2, GPX4, C8B, FEV, CDH9, CDK10, PRODH, FSTL3, SOAT1, EFNA1, MMP1, NLK, PPIC, ENTPD7, NR4A3, PPEF1, TCF3, TRIM24, CHD4, BMP10, ATM, RPA1, SPP1, MICAL2, TRMT10A, ANXA5, SLC18A1, PNPO, NACA, DKK1, MSTN, ERCC1, TNFSF8, SKI, BLVRA, RACK1, RB1, LITAF, EEF1AKMT1, SNCG, KNTC1, CDK5, RAD23B, TNKS2, BNIP1, HSD11B1, SELENBP1, KRT2, ESR2, PCK2, ALDH9A1, WNT2B, METTL15, BCL9, NMNAT3, NES, XPA, TNFRSF17, NUP214, LTA, GDF15, SULT1E1, NAA10, DPYD, CDH5, CDC6, RUNX1, XRCC1, SRD5A3, GTF2H1, A2M, UQCRQ, UGT1A8, ERCC8, BCL6, MRM3, NFATC2, METTL16, CBR1, NDP, TDG, MBD4, ATF3, MEN1, TOP3B, UBE2A, SUV39H2, BIK, MGAT5, TRADD, PAX7, PDGFRB, NOTCH2, PTPRN, ERCC5, CUL2, BID, XRCC6, XDH, CYB5R4, DHDH, MAP2K7, ACAA2, HSD3B2, PRMT3, CCN1, ETV1, CXCL12, NFKB2, POR, ACOT7, PON1, SOCS1, NUP98, ANXA7, TRAF1, SERPINB5, IFNG, PPP2CA, ACER2, BMP8B, WEE1, HYOU1, SENP2, ALDH2, PIM1, FAH, MTHFR, MFNG, AKR1C2, FLT3, DHRS7, EPS15, WRN, RAD51B, SMYD3, NCOR2, CCND1, MCM3, CDH19, CCNT1, HSPH1, DAXX, DLL1, CASR, CARS1, AGPAT1, COMT, RXRG, UGT2B7, RAD23A, SCGB2A2, FAAH, MYCL, CD70, CABLES1, DONSON, RBBP4, GPX3, VIP, ANGPTL3, LOXL1, AFF3, F2R, CPEB1, MAPK13, SELPLG, NAA16, MMRN2, COL6A3, TXNRD1, RAD51C, SPINK5, METTL17, CDC25C, NMBR, TRMT1, FZD7, SETD2, CYP4V2, PROX1, MYOD1, PNN, CTSL, CYP2F1, NOS3, STC1, MTA1, MGST3, GSTT1, DAOA, PPARGC1B, DHX8, RRM1, FANCF, S100B, CREM, SERHL2, MMS19, SCO1, TREX1, TERT, CDH6, IRF3, NRTN, CYB5R2, HEXD, CYP2A13, ACAT1, RNF213, NINJ1, DUSP26, STAT2, RANBP17, MYH9, ESD, PECR, DST, ALDH3A1, ALOX15B, TMT1B, HDHD2, PIDD1, PYCR1, BCO2, GABRP, RIPK2, CDH12, NOX5, ENTPD6, FBN2, CHAT, FASN, IGHMBP2, CDK5R1, ALK, AKAP9, TJP1, WFDC1, HYAL1, EGLN2, CYP8B1, TLX1, FZD5, BRD4, POU2AF1, DGAT2L6, SULT4A1, TGFBI, TIAM2, STIL, SHC1, SS18L1, SH3GL3, CYP4F2, BRCA1, MMP25, ALPG, ENG, IL6R, INMT, CTSB, HMMR, S100A9, SGPP2, NAA50, ALOX5, RO60, BMP2K, NAAA, ACP2, JUN, AKR1B1, BCLAF1, GPHN, DHRS13, FANCE, NOX3, ALDH16A1, SERPINA3, ERBB2, PIK3CG, CDC16, MCM5, CNBP, LOXL3, EGF, BBOX1, E2F1, CTSD, AMH, CYP11B1, INPPL1, NTRK3, CALCRL, TRAF4, TRPM1, FEN1, CYP4A11, PICALM, SULT2B1, CYB5R3, CDH11, MSX1, TNFSF10, MMP13, AKAP13, RPN1, RBBP8, CTBP2, LOX, COQ3, TPP1, CCNB2, SIRT1, INHBB, ABL1, LIF, GNAS, UBA1, COX6C, IDUA, STAB1, CSF1R, GSK3B, RBM15, CAPN1, SOCS3, SULT6B1, LOXHD1, SIPA1, FASTK, CYP20A1, COX7A1, SERPINF1, FMO3, TNFRSF1A, TAB1, CYP4A22, HHIP, TNFAIP2, CYP3A43, BMP1, IL16, PCSK7, DKC1, STAT5B, LTBP4, GJB7, AMT, ALDH3B2, ANGPT1, GSPT1, ELL, LTA4H, PRKCQ, ITGB4, GSTA2, ASPH, ANKRD17, LCMT2, ESR1, JAG1, COX5B, PIK3R1, BMP3, DHRS12, PHYHIPL, PRKCA, NODAL, CYP2C19, ME2, SERPINH1, COX7B2, CDO1, REV1, CSF2, GAS7, CDKL1, CYLD, AMER1, HAGH, NUDT6, E2F2, ACOX3, HOXD13, CXCL9, XIAP, CCNA1, ALDH3B1, MSH2, ARHGEF12, ATRX, TAL2, MYBL1, TINF2, IL2, NOX4, MMP17, ITGA7, TNFRSF11B, PATZ1, MMP27, RAC2, CALB2, CD19, USP6, PAPPA, CRHR1, CD44, LPCAT2, NOD2, IP6K3, CDC42, TFF1, CTNNBIP1, CTNNB1, CASP4, SLC6A2, THBS2, RXRB, GOLGA5, ALDH5A1, CASP10, UQCRC2, GLYATL2, SGK1, HAO1, ITGAV, NF2, ACSL6, ACOXL, KHDC4, NANOG, BLMH, CRIPTO, CARD9, STAU2, HLA-B, PYCR3, CYP2B6, LRPAP1, MNX1, ALDH1A3, NSUN2, BIRC7, CD8A, SUZ12, C3, GPNMB, STAT1, TAF1, ANG, MCM7, LEFTY2, GSK3A, TOP2A, MAP3K8, LAMP2, AKR1C8, SLC38A4, HSPB1, DDX6, BSG, MUC1, ATP23, CHGA, DHRS1, NGFR, GSN, CYP1B1, CEL, MDM4, CETN2, GJB1, BCL2L2, CEBPA, NAA40, COL4A3, GPX6, GSTZ1, SYK, GSTP1, FGF19, NUMA1, QDPR, FGF17, RDH11, HIF1A, ADH4, SOD1, GJA4, RIPK1, PLOD3, AMD1, CBFA2T3, HAND2, ADH1B, SNW1, HRK, OLR1, LZTR1, MMP11, ITGB5, KRTAP10-4, KYNU, CDC34, ANAPC2, PPP2R5A, DHRS4L2, SESN2, LIG3, CD3E, CIITA, PLAU, STAU1, PARP2, FES, UBC, COL9A1, FGF6, BCL2L12, HSP90AA1, HMGN2, ARHGEF5, KCNA5, CBR3, ITK, GEM, VDR, FGF5, GGH, CUL4A, CYP4F12, MMP9, STC2, THRAP3, PSMA1, CPOX, RAP1GDS1, BNIP3L, ADAMTSL3, CYP21A2, FSD2, VCL, LRP5, TRDMT1, PDE4DIP, ABI1, CCT5, ERCC2, CLDN7, NAT9, AXL, KISS1, GREB1, ACTC1, GLYAT, ETS2, CDKN1B, GSTT2, EP300, AKR1E2, SMUG1, NOX1, METTL1, ANAPC4, GMPR, CXCR4, FANCA, SMAD1, RFC2, XRCC4, PSPN, CYP27B1, AGPAT5, ITGA2, PTGIS, NOTCH4, EPHX4, CCN4, ENTPD1, RBP2, PA2G4, HHAT, CASP1, SMYD4, CXCL8, HOXA13, HADHA, RPN2, ACYP1, CYP2C18, CRAT, SEMA4A, IL4R, ERG, BRAF, BHMT2, CBR4, GAK, MMP15, GPT, USP1, CHEK1, SLC16A1, ARHGAP26, AGPAT2, ETV6, TNFRSF1B, SOX17, RPRM, ZNF592, TRAF2, MGST2, SERPINB2, CUL1, XRCC3, TAF15, EI24, TIMP2, ABCB1, CACYBP, ATF1, CYBRD1, CYP1A1, KPNA2, DUOX2, UGT2B4, MYLK, SFRP5, TFDP1, MOGAT2, LPP, B2M, ENO2, ANGPTL4, CASP14, AOX1, SRC, DAAM1, ATF2, RET, THBS4, CSN2, DAPK2, MLLT10, ADH5, GJA8, RAP1A, CTBP1, CARD11, IMMP1L, STRA6, NRIP1, TSC1, DUOXA2, ASPSCR1, PML, GML, NSD3, SPECC1, AKR1C3, FLT1, MLLT11, FLT3LG, CASP9, ACOX1, MMP2, AGT, RHOD, FMO4, XRCC2, PUDP, KLK2, CARD8, LYN, BTG1, FN1, BHMT, HOXB1, RAD1, COL2A1, RARB, IL5, HNMT, TTL, CUL3, RRM2, IL2RA, CDH1, SLK, SH3GL1, FST, LIN28A, TPH2, PLOD1, EPHX1, DNMT1, EPHA2, LIFR, ABHD6, NCOA2, METTL8, SFRP4, CTSC, CCNH, CFLAR, ALOXE3, GSR, BMP4, POMT2, ASPHD2, ARNT, WSB1, POMGNT2, FGF22, SEMA3C, TIMP3, TNKS, CDH15, TRMT10B, TNFSF9, BRCA2, NNMT, PRKCE, GSTO2, FLT4, CTNNA1, GNRH2, RAD54B, FGFR3, NPPA, AOAH, NOD1, UBE2N, CDX1, PDE8A, TCF12, LIPK, CDH13, CCND2, TIAM1, CEMIP, CCN6, MMP12, ATP5PO, MAS1, RAB5A, ASPHD1, HIP1, FANCM, SULT1C2, TP63, HLA-C, TRMT44, TGFB2, LCT, PTCH1, PSEN2, AMDHD1, IL18, TNK1, ADHFE1, P4HB, SNCA, FH, TAMM41, HPD, MAP2K4, ITGB1, CENPC, MPL, GPX7, MIF, MMP8, RHOA, AKR1D1, TLX3, CDK18, CDX2, TEP1, ITGA5, MSH3, NEIL3, GSTA5, TEK, UBE2B, GSTM2, EPHB4, KLHL25, FZD6, ERBB4, CYP2E1, FMO1, FANCL, PTPRC, MIEF2, BARD1, METAP2, DNMT3A, PPIE, RAC1, SPINT2, PDGFRA, AFP, NQO1, GCH1, POT1, SHMT1, KTN1, TRAF5, PLK2, ERCC6, PPARD, KLK3, GSTO1, GPX1, LIPJ, NID1, PRMT8, AGMAT, RAD52, ANPEP, ACOT9, SKIL, COX7A2, DLAT, WNT10B, PYCARD, CASP8, NUP188, MYH11, PTGS1, POLL, GRHPR, HES5, IGF2R, MCAM, HSD17B14, SMARCB1, ADH7, SHB, TLE1, MLH3, DECR2, HGF, GSTM1, MCM6, PHYH, GJA1, HMGA2, CYP4F8, TFEB, RGCC, DTX2, SCO2, CALR, GPAM, ATR, MPG, PROM1, TFDP2, CYP7A1, CKS2, MBOAT1, RNF4, SIGMAR1, FOXRED1, KRT86, ABHD17C, CASP5, UGT1A1, CH25H, NUMB, DMAP1, CASP7, VIM, JAK2, PTRH1, UTF1, CXCL11, ABCG2, PTGS2, METTL4, GNAT2, CBLB, JUND, TNFRSF10B, HPSE, CDKN3, TNFSF14, CD27, RUVBL1, PRDX2, LEFTY1, RHOC, NDUFA13, FOS, BUB1B, TCL1A, AHR, RAD50, DBH, NME1, VEGFA, OXA1L, FGF20, MAPK14, BDH2, BCL2L10, LTBR, ACTB, MTSS1, DCC, PTGR2, GPX5, CDK13, HNF4A, RASGRF1, FUS, TBC1D2B, CYP3A7, MMP10, VANGL1, PPP1R13B, SNAI1, CCNL1, SERPINE1, TYW2, ANGPT2, AFF1, TNFSF15, MAPK8, AKR7L, YWHAZ, SMG6, GTF2I, SCGB1D2, BCO1, TFRC, ACOX2, PLOD2, HRAS, IHH, CDK17, TNFRSF10D, NMNAT1, ALDH1A1, PER1, VEGFD, PLAGL1, NDUFS7, IL10, CHN1, SERTAD1, PLAG1, GPI, CLTC, IRF4, RERG, JAG2, TNF, CYBA, NDUFA11, NPM1, TADA3, DUOX1, TBL3, NR2F6, BIRC5, FLCN, MMP26, AGPAT3, ALDH4A1, TNFRSF21, NSD1, ASAH2, WT1, LEP, NFKBIA, SULT1B1, MPO, NTRK1, ADA2, GNB2, PMEPA1, KDR, NF1, FZD9, CANX, DES, IGFBP5, DNMT3L, NME4, APC, MMP14, CDH4, NR1H3, CST7, KMT2A, ABHD2, LAMB1, CDKN2B, SNRPB2, PARP3, ROS1, SFPQ, GJB2, CYP11B2, SS18, CXCL10, ZMYND8, PPIH, CYP4F3, TMPRSS2, HNF1A, CD40LG, EPHX2, EXT1, SMPD1, BAK1, IL12B, PLAUR, ENTPD5, GPC3, ACSBG1, GNPAT, NME3, BCL2, TRMT5, BMPR1B, DECR1, CDH2, MTOR, ASCL2, VHL, MAP3K7, AR, LCN2, NTF3, APEX1, RAD9A, HK2, ADH1A, PRMT7, CDC73, CCNT2, ATF4, UGT1A7, ABI2, NCOA6, GJA10, MTA2, ODC1, IL13, LAMA5, RBP1, CDC45, FZD1, MYCN, PRL, ETV3, FDXR, CTPS1, PPP1R15A, RPA3, STAB2, BTRC, CXCL1, MSRA, BMP2, DCBLD2, APBB1, EEF2KMT, RPL27, GADD45A, CAPNS1, MINAR1, CCNB1IP1, CCL2, AXIN1, MYBL2, CCL20, PRCC, PF4, PAX3, KLF5, MSH6, BTK, PCM1, TH, TNFRSF6B, BCL10, SAT2, DOT1L, CLK1, TNNT1, CSF1, DUSP1, N4BP2, ITGA6, TPO, RBL2, PPIA, TRAF3, PSIP1, LPCAT3, MLLT1, ACAA1, SPHK1, MRTFA, UGT1A4, ZNF554, FOSB, ALDH1B1, FBN1, MALT1, COL6A1, CYP4F11, TRIM33, BLM, MAML1, C1QL1, PPM1D, COQ5, F3, TREX2, TFAP2C, TSG101, SCGB3A1, AFDN, CDH8, XRCC5, DHFR, BAD, TPR, MAP2K2, CD59, RAD18, TGFBR2, SMC1A, BDNF, IFITM1, CRY1, GZMB, CDKN2A, CDC25B, NRG1, CALB1, GATA3, ALB, CYB5R1, COX4I1, ILK, ALPI, AS3MT, PPIL1, CARD14, NDUFB5, WIF1, SLC28A1, COX6A1, PECAM1, AFF4, ENTPD4, PARP1, FGFR2, HOXA9, DHCR7, OMD, MMP21, MAD2L2, FGFR4, MECOM, HSD3B1, IFNB1, RARG, PTHLH, BTNL8, ALDH8A1, CYP2S1, CYP2A6, KAT6A, PPP1R13L, TP73, ACYP2, NOTCH1, CDH10, SELENOP, SLCO1A2, CARD10, FASLG, ALPP, ICAM1, PENK, ADRB1, PRG4, NRP2, M6PR, PHB1, CLU, IL4, DEGS2, HAAO, CCND3, UBE2I, ASNS, CYP2C8, TIMP4, LMO1, NRAS, CASP6, CYP2A7, ZNF10, BIRC6, THPO, WNT2
Column: oncotarget-06-4451-s002.xlsx-Sheet1-Unnamed_1
Caption: due to LD with other functional variants in the C3 gene. As shown in (**Supplementary Table 1**)

Paper: PMC4414203
